Paper: PMC10091689
Source: Rummagene, which extracts columns of genes from supplementary tables. Genes are given as human symbols even where the study used another organism, and not in the table's order.

Column: 13287_2023_3307_MOESM1_ESM.docx-0-Primer_Target
Caption: polymerization [25]. The homogeneous structures were produced of cylinders with an inner diameter of **1**  Additional file 1. Table S1. The primer sequences for RT-PCR. Figure S1. 3D model of the formed scaffold with a heterogeneous structure. Table S2. Evaluation of the viability of MSCs on scaffolds using calcein and propidium iodide staining. Table S3. Values of the NAD(P)H and FAD autofluorescence intensity, as well as the redox ratio FAD/NAD(P)H in MSCs on homogeneous and heterogeneous scaffolds during their cultivation in DMEM and in a medium for osteogenic differentiation. Table S4. FLIM data on NAD(P)H in MSCs on homogeneous and heterogeneous scaffolds during cultivation in DMEM and in a medium for the induction of osteogenic differentiation. Table S5. FLIM data of the FAD in MSCs on homogeneous and heterogeneous scaffolds during cultivation in DMEM and in a medium for the induction of osteogenic differentiation. Figure S2. An example of the force versus indentation curve together with the Hertz’s model fit (fit of the approach part of the curve). Figure S3. (a) Autofluorescence and optical redox ratio images of NAD(P)H and FAD in MSCs on homogeneous and heterogeneous scaffolds before implantation. (b) analysis of the viability of MSCs on scaffolds, stained with calcein and propidium iodide, cell nuclei stained with Hoekst; (c) fluorescence lifetime contribution of the bound form of NAD(P)H in MSCs on homogeneous and heterogeneous scaffolds before implantation. Figure S4. FLIM images of (a) NAD(P)H and (c) FAD in MSCs on homogeneous and heterogeneous scaffolds before implantation;(с) Fluorescence lifetime contributions of the bound form of (b) NAD(P)H and (d) FAD in MSCs on homogeneous and heterogeneous scaffolds before implantation. Figure S5. Evaluation of multiple changes in the expression of gene-markers of osteogenesis relative to the first day of cultivation of MSCs on homogeneous scaffolds; cultivation in (a) control medium and (b) osteogenic medium
Genes (6): COL1A1, CXCL12, HPRT1, RUNX2, SPARC, TNFRSF11B
